Gene lists read by software from the paper's tables and supplementary files (Rummagene). Names were converted to human gene symbols, whatever the organism studied; row order is not kept.

Genes (8): FCRL5, C1R, IL10RA, FGFR3, PLA2R1, IL23R, DCLRE1C, IFT54
Column: v319.xml-Table_3-Gene

Paper: PMC11182631
